Paper: PMC4749282
Source: Rummagene, which extracts columns of genes from supplementary tables. Genes are given as human symbols even where the study used another organism, and not in the table's order.

Column: pone.0148401.s004.xlsx-S4_Table-Symbol
Caption: < 0.05, S2 Table, C (p < 0.05, S3 Table), D (p < 0.05, **S4 Table**)  Protein expression profiling of D.Comparative protein expression list of GCTB samples between pre-TX vs. post-Tx D.(XLSX)  Click here for additional data file
Genes (91): FLNA NCAM1 F13A1 TKT PDIA6 CAND1 CYCS ACTN4 LDHB SPTBN1 HRG MMP9 XPO1 RCN1 HSPA9 MRC1 COPG1 PGAM1 ANXA5 PTMA ERVMER34-1 PSMD2 HK1 HBD EEF1G GSTK1 DNM2 HEXA BCAP31 ITIH2 MAP4 CD14 HSPA8 EEF1A1 SET HBG2 PPIA XRCC5 HADHA RRBP1 PPIB LDHA LMNA HNRNPC IGLL5 NCKAP1 TPM3 NME2 CALR SERPINA3 GANAB ITIH4 PDIA3 LUM TPM1 PLIN3 FLNB P4HB APOA2 PLOD2 SERPINA1 MYH9 ARF4 RCN3 MRS2 ANXA1 APOB P4HA1 PARK7 COPA EIF3E ARCN1 RAB2A APOE APOA1 ILF3 RAB1B MT-CYB PLEC KNG1 COPB1 EEF1B2 HMGB1 PRRC1 HBB ACAA1 HSPA5 EEF2 PARP1 CYP21A2 CORO7
